Source: Rummagene, which extracts columns of genes from supplementary tables. Genes are given as human symbols even where the study used another organism, and not in the table's order.

Genes (12): ABL2, CSK, EGFR, ERBB2, ERBB3, LCK, LYN, MAP2K1, MAP2K5, RIPK2, SRC, YES1
Column: oncotarget-10-2237.nxml--Kinase
Caption: We performed radioisotope filtration binding assay [10] that showed high affinity of SAB**2**  KiNativ™ assay tests for SAB298 target protein*YES1SRCLYNABL2ERBB3MEK5CSKERBB2mTOREGFRLCKRIPK2MEK1

Paper: PMC6481345
